Paper: PMC11462661
Gene lists read by software from the paper's tables and supplementary files (Rummagene). Names were converted to human gene symbols, whatever the organism studied; row order is not kept.

Column: 13073_2024_1386_MOESM8_ESM.xlsx-Table_S7-Unnamed_3
Genes (84): SEMA3B, PRR14, COL4A2, CLYBL, ABL1, BCL2, RET, SYNPO2L, PTHLH, RIMS3, EPB41L4B, NBEA, SQOR, PRKAA1, PPP1R3C, WRAP73, ZNF518B, APBA2, ROR1, GGCT, HOOK3, ZSCAN21, NOL12, ADAM8, GRIN3B, BRSK2, EYA2, LCN10, PTGR1, MSL1, PLN, KCNMB3, COL18A1, SLC4A3, PTH1R, ADORA1, THEMIS2, FNBP4, PLEKHG6, KCNH6, CEP85L, FAM3A, NPEPPS, RNASET2, TP73, GCK, C2CD4C, COL13A1, ELF3, SHISAL2B, ADAM32, IL4I1, CYB5A, TSPAN4, SENP2, TPBG, FZD5, ANKRD35, SMARCD3, SLC44A4, ASIC3, EIF5A, COX19, PLAC9, TENT4B, EPHX2, RPN1, PXDN, RNF170, CBFA2T3, FMNL1, AMZ1, ABCC10, DPF1, ENPP3, CDKN1C, RBFOX3, TRIM31, ANK1, FERMT2, AFF3, GIPC2, CD164L2, OS9
